Paper: PMC13431020
Source: Rummagene, which extracts columns of genes from supplementary tables. Genes are given as human symbols even where the study used another organism, and not in the table's order.

Column: IRNF_A_2706884_SM5233.xlsx-S8-Unnamed_1
Genes (2093): AARS1, ABCA1, ABCB8, ABCF1, ABCG1, ABHD1, ABHD11, ABHD15, ABHD16A, ABHD17C, ABI3, ABL1, ABLIM3, ABO, ABT1, ACADVL, ACBD4, ACOT8, ACOXL, ACP2, ACR, ACTMAP, ADAM10, ADAM19, ADAMTS10, ADAMTS7, ADAMTSL4, ADCY6, ADO, ADRA2C, ADRB1, ADRB2, AEBP1, AFAP1L1, AFF1, AFF4, AGBL2, AGBL5, AGER, AGPAT1, AGT, AGTR1, AGTRAP, AHNAK, AIF1, AIP, AIPL1, AKIRIN1, AKR1B10, AKR1B15, AKR1C4, AKR1C8, ALAS1, ALDH1A2, ALDH3B2, ALMS1, AMBRA1, AMDHD1, AMELX, AMN, ANAPC1, ANGPTL2, ANGPTL3, ANGPTL4, ANKDD1A, ANKHD1, ANKHD1-EIF4EBP3, ANKRD13B, ANKRD13D, ANKRD16, ANKRD40, ANKRD52, ANKRD54, ANP32E, AOC1, APBB3, APH1A, APH1B, APOA1, APOA4, APOA5, APOB, APOC1, APOC2, APOC3, APOC4, APOE, APOL5, APOL6, APOM, APRT, AQP2, AQP5, AQP6, AQP9, ARF1, ARF3, ARFGAP2, ARFRP1, ARG2, ARHGAP1, ARHGAP21, ARHGAP42, ARHGAP6, ARHGAP9, ARHGEF25, ARHGEF37, ARID1A, ARID3B, ARL14EP, ARL17A, ARMC6, ARMC7, ARMH3, ARMS2, ARNT2, ARPP19, AS3MT, ASAH1, ASGR1, ASGR2, ASIC1, ASZ1, ATAD5, ATAT1, ATF1, ATF6B, ATG13, ATG4C, ATG7, ATG9B, ATP13A1, ATP2A1, ATP2B1, ATP2B2, ATP5F1B, ATP5F1E, ATP5MC1, ATP5MC2, ATP6V0A2, ATP6V1B2, ATP6V1G2, ATRAID, ATXN2, ATXN2L, AUTS2, AXL, B3GALT4, B3GAT3, B3GLCT, B9D2, BABAM2, BACC1, BACE1, BAD, BAG6, BAHD1, BAIAP2L2, BAK1, BANK1, BAP1, BAZ1B, BAZ2A, BAZ2B, BBOX1, BCAM, BCAR1, BCAS3, BCDIN3D, BCKDHA, BCKDK, BCL3, BCL6B, BCL7B, BCS1L, BDNF, BEX3, BHLHE41, BLK, BMAL1, BMERB1, BMP7, BMP8A, BNC2, BOLA1, BORCS7, BORCS8, BORCS8-MEF2B, BPTF, BRAP, BRD2, BRPF3, BSCL2, BTBD3, BTN1A1, BTN2A1, BTN2A2, BTN3A1, BTN3A2, BTN3A3, BTNL2, BTRC, BUD13, BUD23, C17orf58, C18orf54, C1QA, C1QL4, C1QTNF4, C1orf167, C1orf35, C1orf53, C1orf54, C2, C20orf173, C20orf204, C2CD5, C3orf52, C4A, C4B, C4B_2, C4orf36, C5orf52, C6orf136, C6orf15, C6orf47, C7orf25, C8orf48, C8orf74, CA12, CA14, CABCOCO1, CABLES1, CACFD1, CACNA1D, CACNB2, CACNB3, CAD, CALCOCO2, CALCRL, CALHM2, CAMP, CAPN9, CAPZA1, CAPZA2, CARMIL1, CASC3, CASZ1, CATSPER2, CATSPER4, CATSPERZ, CAVIN1, CBLC, CBX3, CCDC102A, CCDC106, CCDC121, CCDC141, CCDC177, CCDC42, CCDC57, CCDC6, CCDC88B, CCDC92, CCDC97, CCHCR1, CCL17, CCL22, CCNDBP1, CCNE1, CCNI2, CCNT1, CCR7, CCT2, CCT7, CD14, CD19, CD226, CD248, CD300LG, CD320, CDC16, CDC25A, CDC27, CDC42BPB, CDH16, CDH22, CDH4, CDK10, CDK2, CDK5RAP2, CDKN2A, CDKN2B, CDSN, CDT1, CEBPA, CEBPB, CEBPG, CEBPZ, CEBPZOS, CELF1, CELF3, CELSR2, CEMIP, CENPA, CENPS, CENPS-CORT, CENPW, CEP162, CEP164, CEP170, CEP250, CEP85, CEP89, CERS1, CERS4, CERS5, CES2, CES3, CETP, CFAP20, CFAP299, CFAP43, CFAP73, CFAP97D1, CFB, CFTR, CGREF1, CHAC1, CHCT1, CHMP1A, CHMP7, CHRM4, CHRNA3, CHRNB4, CHST12, CHST14, CHST8, CHSY3, CHTF8, CHTOP, CIAO2A, CIAPIN1, CIART, CIB4, CILP2, CITED2, CKAP4, CKAP5, CKMT1A, CKMT1B, CLASRP, CLCN6, CLDN15, CLDN25, CLEC10A, CLEC18A, CLEC18B, CLEC18C, CLIC1, CLIC4, CLK3, CLN5, CLN8, CLP1, CLPTM1, CLPTM1L, CLUH, CMIP, CNBD2, CNIH2, CNKSR1, CNNM2, CNOT12, CNOT9, CNPY2, CNTF, CNTN5, COBLL1, COG2, COG4, COG8, COL11A2, COL17A1, COL4A1, COL4A2, COL4A3, COL4A4, COL8A1, COL9A3, COLEC10, COQ10A, COQ9, CORO1B, CORO1C, CORT, COX14, COX5A, COX6C, COX7A2L, COXFA4L2, CPB1, CPEB2, CPLX3, CPM, CPNE1, CPNE2, CPNE3, CPNE6, CPNE7, CPSF6, CPSF7, CPVL, CREB3L4, CRHR1, CRLF1, CRLF3, CRTC2, CRYBG2, CS, CSF1, CSF2, CSGALNACT1, CSK, CSKMT, CSNK1D, CSNK1G1, CSNK2B, CST3, CST4, CSTPP1, CTCFL, CTDNEP1, CTNNBL1, CTNND1, CTPS1, CTSA, CTSB, CTSS, CTSZ, CTTNBP2, CTTNBP2NL, CTU2, CTXN1, CUL4A, CUTA, CUX2, CX3CL1, CYBA, CYFIP2, CYP17A1, CYP19A1, CYP1A1, CYP1A2, CYP21A2, CYP26A1, CYP26C1, CYP27A1, CYP2A6, CYP2S1, CYP7A1, CYRIA, CYSLTR2, DAGLA, DAPK2, DAXX, DCAF16, DCAF5, DCAKD, DCANP1, DCSTAMP, DCTN4, DCTPP1, DDAH2, DDB2, DDHD2, DDN, DDR1, DDX19A, DDX19B, DDX23, DDX39B, DDX54, DDX55, DDX59, DEFB134, DENND4B, DFFA, DHDDS, DHH, DHODH, DHRS7, DHX16, DHX38, DIP2B, DLEU7, DLG4, DLL4, DLX4, DLX6, DMAC2, DMRT2, DMWD, DMXL2, DNAH1, DNAH10, DNAJC1, DNAJC17, DNAJC22, DNAJC30, DNAJC4, DNAJC5, DNAJC5G, DNMT3A, DNTTIP1, DOCK10, DOCK7, DOK6, DOK7, DPEP1, DPH1, DPP4, DPYS, DPYSL5, DRAXIN, DRC4, DSCAML1, DSN1, DSTN, DUSP19, DUSP3, DVL2, DXO, EBF1, ECM1, EDC3, EDEM2, EDN3, EEF1B2, EEF1G, EFCAB3, EFR3B, EGFL8, EGLN2, EGR2, EGR4, EHD4, EHMT2, EIF2AK2, EIF2AK4, EIF2B1, EIF2B4, EIF2S2, EIF3C, EIF3CL, EIF4B, EIF4EBP3, EIF4H, EIF6, ELAVL3, ELFN1, ELL3, ELMOD2, ELN, ELP5, EMILIN1, EML3, EMX1, ENDOU, EP300, EP400, EPB42, EPOR, EPS8L1, ERAP2, ERBB3, ERCC2, ERG, ERGIC2, ERGIC3, ESRRA, ESYT1, ETAA1, ETFA, ETNK1, EVI5L, EVX1, EXOC6, EXOSC5, EXOSC6, EYA1, EYA4, F12, F2, FADS1, FADS2, FADS3, FAIM2, FAM107B, FAM110D, FAM120B, FAM13A, FAM13B, FAM167A, FAM180B, FAM186A, FAM219B, FAM227B, FAM8A1, FBN2, FBRSL1, FBXL22, FBXL3, FCGR1A, FCGR2A, FCGR2B, FCGR2C, FCGR3A, FCGR3B, FCSK, FDFT1, FEN1, FER, FES, FGF18, FGF5, FGF7, FGF9, FGFR1, FGFR2, FIBCD1, FIBIN, FIGLA, FIS1, FIZ1, FKBP15, FKBP2, FKBP6, FKBPL, FLOT1, FLRT1, FMNL3, FNBP4, FNDC4, FNDC7, FNDC8, FOSL2, FRAS1, FRMD5, FRS2, FSD1L, FURIN, FUS, FUT8, FXYD6, FXYD6-FXYD2, FZD9, G6PC3, GAB1, GABARAP, GABBR1, GAK, GALNS, GALNT2, GALNT4, GANAB, GAPVD1, GARNL3, GAS6, GATA4, GATAD2A, GATAD2B, GBF1, GCAT, GCC2, GCG, GCK, GCKR, GCLC, GCSAM, GDF1, GDF11, GDF5, GDF7, GDF9, GDPD3, GFM1, GGA3, GIGYF1, GIMAP1, GINS2, GIP, GIT1, GJA9, GJC2, GJD3, GLDN, GLG1, GLI1, GLRA3, GLS, GLS2, GLYCTK, GLYR1, GMIP, GMNN, GNG3, GNGT2, GNL1, GOSR2, GPAM, GPANK1, GPATCH11, GPATCH3, GPBP1, GPD1, GPD1L, GPN1, GPN2, GPR137, GPR21, GPSM3, GPX5, GPX6, GRB14, GRB2, GRIFIN, GRK5, GRTP1, GSAP, GSTO1, GSTO2, GSTP1, GTF2H4, GTF2IRD2B, GTF3C2, GUCY1A1, GUCY1B1, GUK1, H1-0, H1-1, H1-2, H1-3, H1-4, H1-5, H1-6, H1-8, H2AC1, H2AC11, H2AC12, H2AC13, H2AC14, H2AC15, H2AC16, H2AC17, H2AC18, H2AC19, H2AC20, H2AC21, H2AC4, H2AC6, H2AC7, H2AC8, H2BC1, H2BC11, H2BC12, H2BC13, H2BC14, H2BC15, H2BC17, H2BC18, H2BC21, H2BC3, H2BC5, H3C1, H3C10, H3C11, H3C12, H3C13, H3C14, H3C15, H3C2, H3C3, H3C4, H3C6, H3C8, H4C1, H4C11, H4C12, H4C13, H4C14, H4C15, H4C2, H4C3, H4C4, H4C5, H4C6, H4C7, H4C8, H4C9, HAAO, HAPLN4, HARS1, HAS3, HAUS8, HAVCR1, HAVCR2, HAX1, HDAC5, HDAC7, HEATR5B, HECTD2, HEMK1, HERC1, HERPUD1, HEXIM1, HFE, HGFAC, HIC1, HIF3A, HIGD1C, HINT3, HIPK1, HIRIP3, HLA-A, HLA-B, HLA-C, HLA-DMA, HLA-DMB, HLA-DOA, HLA-DOB, HLA-DPA1, HLA-DPB1, HLA-DQA1, HLA-DQA2, HLA-DQB1, HLA-DQB2, HLA-DRA, HLA-DRB1, HLA-DRB5, HLA-E, HLA-F, HLA-G, HLX, HMGN2, HMGN4, HNRNPM, HNRNPUL1, HNRNPUL2, HOMER3, HOXA10, HOXA10-HOXA9, HOXA11, HOXA13, HOXA3, HOXA5, HOXA6, HOXA7, HOXA9, HOXC10, HOXC11, HOXC12, HOXC4, HOXC5, HOXC6, HOXC8, HOXC9, HP, HPGDS, HPR, HRCT1, HRH1, HROB, HSD17B11, HSD17B13, HSD17B6, HSD17B8, HSF2BP, HSPA1A, HSPA1B, HSPA1L, HSPA4, HSPA6, HTR3B, HTT, HYOU1, HYPK, IBA57, ICAM5, IER3, IFT172, IGF2, IGF2BP1, IGF2R, IK, IKZF4, IL23A, IL27, IL3, IL34, IL5, INHBC, INHBE, INO80, INO80E, INPP4B, INS, INSR, INTS10, INTS3, INTS5, IQUB, IRAG1, IRAK1BP1, IREB2, IRF1, IRS1, IRS2, ISCA2, IST1, ITCH, ITGA4, ITGB4, ITGB6, ITPKC, ITPR3, IVD, IYD, JAZF1, JMJD1C, JMJD4, JMJD7, JTB, KANK3, KANK4, KAT2B, KAT8, KBTBD4, KCNG3, KCNH2, KCNJ14, KCNJ15, KCNJ16, KCNK3, KCNK4, KCNRG, KDF1, KDM4B, KHK, KIAA0319, KIAA0753, KIAA1217, KIAA2013, KIF18A, KIF24, KIF4B, KIFC1, KLC2, KLF14, KLF7, KLF9, KLHL26, KLHL8, KMT2D, KMT5A, KNL1, KNSTRN, KPNA2, KPNB1, KRTAP10-1, KRTAP10-2, KRTAP10-3, KRTCAP3, KXD1, L1TD1, LACTB, LAMP1, LARP4, LAT, LAT2, LBX1, LCMT2, LCN2, LCORL, LCTL, LDAH, LDB2, LETMD1, LFNG, LHX9, LIMA1, LIME1, LIMK1, LIN28A, LINGO4, LIPC, LIPG, LMAN1L, LMAN2, LMBR1L, LMF1, LONRF1, LPA, LPAR2, LPIN3, LPL, LPXN, LRP4, LRRC10, LRRC10B, LRRC31, LRRC34, LRRC49, LRRC8C, LRRC8D, LRRC8E, LRRIQ4, LRRN4CL, LSM2, LSP1, LST1, LTA, LTB, LTBP4, LTK, LY6G5B, LY6G5C, LY6G6C, LY6G6D, LY6G6F, LYLDT1, LYVE1, LYZ, LZTS1, MACF1, MACROD1, MAD1L1, MADD, MAFF, MAL2, MAN2A2, MANBAL, MAP1A, MAP2K7, MAP3K1, MAP4, MAPDA, MAPK10, MAPK3, MAPKAP1, MAPKAPK5, MAPRE3, MAS1L, MAU2, MBD6, MBTD1, MCCD1, MCHR1, MCTP1, MDC1, MDK, ME2, MECOM, MED31, MED7, MEF2B, MESD, MET, METTL15, METTL2A, MFAP1, MFF, MGST3, MICA, MICB, MIF4GD, MIMS1, MIP, MLF1, MLLT10, MLXIPL, MMP15, MMP24, MMP24OS, MMP9, MNT, MOB2, MOG, MON1B, MOV10, MPI, MPIG6B, MPP2, MPP3, MPPED2, MPV17, MRC2, MRPL23, MRPL32, MRPL33, MRPL55, MRPL9, MRPS18B, MRPS21, MRPS23, MRPS7, MRTFA, MSANTD1, MSANTD3-TMEFF1, MSH5, MSI2, MSL2, MSRA, MST1, MTA2, MTA3, MTAP, MTCH2, MTCL2, MTERF2, MTHFR, MTMR11, MTMR3, MTMR4, MTMR9, MTSS1, MUC21, MUC22, MUC3A, MUCL3, MUS81, MVD, MXD3, MYBPC3, MYCBP, MYH7B, MYL2, MYL6, MYL6B, MYNN, MYO1F, MYO9A, MYRF, NAA11, NACA, NALCN, NAT2, NCAN, NCEH1, NCK1, NCKAP5L, NCOA5, NCOA7, NCR3, NDE1, NDRG3, NDUFA13, NDUFA7, NDUFB9, NDUFS3, NECTIN2, NEIL2, NEK10, NEK6, NEK7, NELFCD, NELFE, NET1, NEU1, NEURL2, NFAT5, NFATC2IP, NFIC, NFKBIL1, NFS1, NGFR, NHLRC2, NIBAN2, NIP7, NIPAL2, NISCH, NKAPL, NLRC5, NME1, NME1-NME2, NME2, NME6, NMT1, NOB1, NOL12, NOP14, NOS3, NOTCH4, NOTO, NPC1, NPEPPS, NPIPA1, NPIPB6, NPPA, NPPB, NPR3, NR0B2, NR1H3, NR2C2AP, NRBF2, NRBP1, NRM, NSD1, NSUN5, NT5C, NT5C2, NT5DC2, NTAN1, NUDC, NUDT2, NUP153, NUP160, NUP85, NUPR1, NXF1, NXPH3, NXPH4, NYAP2, OAZ2, OAZ3, OBSCN, ODAD3, OGFOD2, OLFML3, OR10C1, OR11A1, OR12D2, OR12D3, OR14J1, OR1L3, OR2B2, OR2B3, OR2B6, OR2H1, OR2H2, OR2J1, OR2J2, OR2J3, OR2W1, OR5B21, OR5B3, OR5V1, OR7D2, OR7E24, OR8S1, OST4, OTOF, OTUD7B, OVCA2, OXER1, P2RX3, P4HA2, PA2G4, PABPC1, PABPC4, PACSIN3, PAFAH1B1, PAFAH1B2, PAK5, PAN2, PARG, PARP15, PARP6, PARP9, PATJ, PBX2, PBX3, PBX4, PC, PCCB, PCDHA3, PCDHA7, PCDHA8, PCDHAC2, PCDHB1, PCDHB10, PCDHB11, PCDHB7, PCID2, PCIF1, PCK1, PCK2, PCLAF, PCSK6, PCSK7, PDCL, PDE11A, PDE1A, PDE3A, PDF, PDIA3, PDLIM4, PDPN, PDPR, PDXDC1, PENK, PEPD, PFDN6, PFKM, PFN2, PFN3, PGBD1, PGBD5, PGR, PHACTR1, PHACTR3, PHB1, PHETA1, PHF1, PHF20, PHF23, PHF7, PHIP, PHLDB2, PHOSPHO1, PIEZO1, PIEZO2, PIF1, PIGH, PIGP, PIGV, PINX1, PITPNM3, PJA2, PJVK, PKD1L3, PKD2L2, PLA2G4B, PLA2G6, PLA2R1, PLCB3, PLCD3, PLCD4, PLCG1, PLCXD2, PLD2, PLEKHA1, PLEKHA7, PLEKHG1, PLEKHO1, PLEKHO2, PLG, PLOD3, PLPP3, PLTP, PLXNB1, PLXNB2, PLXND1, PMEL, PMFBP1, PNKD, PNMA8B, PNPLA1, PNPLA3, PNPLA7, POC1A, POC1B, POC1B-GALNT4, PODXL, POLD2, POLI, POLR1H, POLR2C, POLR2G, POM121, POM121L2, POU5F1, PPARG, PPIB, PPIP5K1, PPL, PPM1G, PPM1J, PPM1M, PPP1R10, PPP1R11, PPP1R14B, PPP1R14D, PPP1R18, PPP1R2B, PPP4C, PPRC1, PPT2, PPTC7, PPY, PRADC1, PRAM1, PRDM8, PRDX5, PREB, PRELID1, PRELID3B, PRG3, PRIM1, PRKAG1, PRKAG3, PRKAR2B, PRKCI, PRKCSH, PRKD3, PRKG2, PRMT2IP, PROCR, PROZ, PRPF3, PRPF6, PRPF8, PRPH, PRR15L, PRR3, PRR30, PRRC2A, PRRT1, PRSS16, PRSS35, PRSS38, PRSS51, PRSS55, PRTFDC1, PRTN3, PSEN1, PSMA2, PSMB7, PSMB8, PSMB9, PSMC3, PSMD4, PSME3IP1, PSORS1C1, PSORS1C2, PSRC1, PTGES3, PTPMT1, PTPN13, PTPRJ, PTTG1, PYY, QRFP, QRICH1, QRICH2, R3HCC1, R3HDM2, RAB11B, RAB11FIP5, RAB1B, RAB24, RAB3IL1, RAB5B, RAB6B, RAB8B, RABEP2, RABGAP1, RABL2B, RAD50, RAD51, RAD51B, RAD51C, RAD9B, RALGPS1, RALY, RANBP17, RAPGEF3, RAPSN, RARA, RASA3, RASGEF1B, RBFOX3, RBKS, RBL1, RBM12, RBM39, RBM46, RBMS1, RBMS2, RBPMS2, RC3H2, RCAN3, RCVRN, RDH11, RDH12, REEP3, RELB, REX1BD, RFC2, RFLNA, RFT1, RFX4, RFXANK, RGL2, RGL3, RGS1, RGS10, RGS12, RGS14, RGS17, RHBDD1, RHBDL2, RHEBL1, RHOBTB1, RHOC, RHPN1, RHPN2, RIC8B, RIIAD1, RILP, RILPL1, RILPL2, RING1, RMC1, RMDN3, RNASEK, RND1, RNF139, RNF141, RNF145, RNF166, RNF168, RNF214, RNF25, RNF38, RNF39, RNF43, RNF5, ROM1, ROMO1, RORC, RP1L1, RPAIN, RPAP1, RPF2, RPL12, RPL4, RPL41, RPL7A, RPP21, RPP25, RPRD2, RPRML, RPS10, RPS18, RPS26, RPS27L, RPS28, RPS6KA1, RPS6KA4, RRAGC, RRN3, RRP1B, RRP9, RSPO3, RTEL1, RTN1, RUFY4, RXRB, RYK, S100A1, SACK1C, SAMD10, SAMD15, SAMHD1, SAMM50, SAP18, SAPCD1, SARS2, SAXO4, SBK1, SBNO1, SCAF11, SCAMP2, SCAND1, SCAND3, SCG3, SCGB1D2, SCGB2A2, SCGN, SCN2A, SDCCAG8, SDHC, SDS, SEC14L1, SEC14L5, SEC62, SEMA3G, SENP3, SEPTIN12, SEPTIN4, SEPTIN9, SERF2, SERINC4, SERPINE2, SERPING1, SETD7, SF3B4, SFN, SFR1, SFTA2, SGCD, SGF29, SGSM2, SGSM3, SH2B1, SH2B3, SH2D1B, SH3PXD2A, SH3TC2, SHANK3, SHKBP1, SHMT2, SIDT2, SIK3, SIM1, SKIC2, SKIDA1, SLC10A6, SLC11A1, SLC11A2, SLC12A2, SLC12A3, SLC12A5, SLC12A9, SLC13A1, SLC16A11, SLC16A13, SLC16A14, SLC16A8, SLC16A9, SLC17A1, SLC17A2, SLC17A3, SLC17A4, SLC18A1, SLC22A1, SLC22A2, SLC22A3, SLC22A4, SLC22A5, SLC22A8, SLC23A3, SLC25A19, SLC25A42, SLC25A48, SLC27A3, SLC27A6, SLC2A12, SLC2A2, SLC2A4RG, SLC2A8, SLC30A2, SLC30A3, SLC31A1, SLC31A2, SLC34A1, SLC35A4, SLC35F6, SLC35G5, SLC39A1, SLC39A13, SLC39A7, SLC39A8, SLC3A2, SLC43A1, SLC43A2, SLC44A4, SLC48A1, SLC4A10, SLC4A1AP, SLC4A7, SLC4A9, SLC5A12, SLC5A6, SLC67A2, SLC6A11, SLC75A1, SLC9D1, SLCO1B1, SLCO2A1, SLFNL1, SLK, SLX4IP, SMAD9, SMARCC1, SMARCC2, SMARCD1, SMARCE1, SMG6, SMG8, SMTNL1, SMYD5, SNAI3, SNAP47, SNAPC2, SNF8, SNRNP35, SNRPA, SNTB2, SNX1, SNX10, SNX11, SNX17, SNX21, SNX22, SNX27, SORT1, SOST, SOX18, SOX30, SOX7, SOX8, SPAG4, SPARCL1, SPATA25, SPATA2L, SPATA31H1, SPATA33, SPATS2, SPDYE2, SPI1, SPINK8, SPMIP11, SPNS1, SPO11, SPP1, SPPL2C, SPRYD3, SPRYD4, SRA1, SRC, SRP14, SRR, SSH2, SSRP1, ST3GAL2, ST7, ST7L, STAB1, STAC3, STAG1, STARD6, STAT2, STK36, STMN3, STN1, STRBP, STRC, STX1A, STX5, SUFU, SUGP1, SUGP2, SULT1A1, SULT1A2, SULT6B1, SUMO2, SUMO3, SUOX, SUPT7L, SURF6, SV2A, SVEP1, SWSAP1, SYCE1L, SYN2, SYNGAP1, SYNM, SYNRG, SYT7, SYT8, TAC3, TAF6L, TAFA3, TAGLN, TANC2, TANGO6, TAOK1, TAOK2, TAP1, TAP2, TAPBP, TARS2, TATDN1, TBL2, TBX2, TBX3, TCEA2, TCEAL1, TCF19, TCF21, TCF23, TCFL5, TCIM, TCP11L2, TDRD15, TDRKH, TECPR2, TERF2, TERT, TEX14, TFPI, TGFB1, TGFBR3L, TGM5, TGM7, THSD4, TIFAB, TIMD4, TIMELESS, TIMM10, TIMM44, TIMP4, TIPE3, TLDC2, TLNRD1, TLR9, TLX1, TM4SF20, TM6SF2, TMBIM6, TMCO6, TMED2, TMED6, TMEFF1, TMEM106B, TMEM116, TMEM151A, TMEM161A, TMEM171, TMEM179B, TMEM184B, TMEM214, TMEM219, TMEM223, TMEM229B, TMEM255B, TMEM256, TMEM258, TMEM26, TMEM263, TMEM59L, TMEM62, TMEM87B, TMEM91, TMEM95, TMPRSS12, TMT1A, TMTC4, TNF, TNFAIP3, TNFAIP8, TNFRSF10C, TNFRSF10D, TNFRSF11B, TNFRSF6B, TNFSF10, TNNC1, TNNC2, TNNI2, TNNT3, TNS1, TNS2, TNXB, TOB1, TOMM40, TOP1, TOP2A, TOR2A, TOX2, TP53BP1, TP53I13, TP53INP2, TPH1, TPM1, TRAF3, TRAPPC4, TRIB1, TRIM10, TRIM13, TRIM15, TRIM26, TRIM27, TRIM31, TRIM36, TRIM38, TRIM39, TRIM39-RPP21, TRIM40, TRIM50, TRIM54, TRIM72, TRIM74, TRIM8, TRIOBP, TRIP4, TRIP6, TRMT112, TRNP1, TROAP, TRPC4AP, TSBP1, TSEN2, TSPAN16, TSR1, TSSK6, TTC28, TTC9C, TTLL4, TTLL6, TTN, TUBA1A, TUBA1B, TUBA1C, TUBAL3, TUBB, TUBB1, TUBGCP4, TUFM, TUT1, TWF2, TXNDC8, TXNL4B, TYW1B, TYW2, UBA52, UBASH3B, UBD, UBE2C, UBE2D3, UBE2G2, UBE2L6, UBE2W, UBE2Z, UBN1, UBR1, UBR4, UBTD2, UBXN1, UBXN2B, UCKL1, UCN, UFSP1, ULK3, ULK4, UPF3A, UQCC1, UQCC3, USB1, USP1, USP28, USP3, USP32, USP35, USP37, USP38, USP40, USP44, UTP18, UTP4, VARS1, VARS2, VDR, VEGFA, VEGFB, VIL1, VKORC1, VMP1, VPS13B, VPS29, VPS37D, VPS45, VPS4A, VPS52, VPS9D1, VTI1B, VWA7, WASHC5, WBP1L, WDR46, WDR74, WDR76, WDR81, WDR82, WFIKKN2, WHR1, WNT1, WNT10B, WNT2, WNT2B, WNT3A, WNT6, WNT9A, WNT9B, WT1, WWP2, XKR6, XRCC3, YEATS4, YIF1A, YJEFN3, YKT6, YPEL2, ZBTB12, ZBTB22, ZBTB26, ZBTB3, ZBTB34, ZBTB39, ZBTB46, ZBTB6, ZBTB9, ZC3H10, ZDHHC18, ZDHHC24, ZFP36L2, ZFP57, ZFP91, ZFYVE26, ZGPAT, ZHX3, ZKSCAN3, ZKSCAN4, ZKSCAN8, ZMAT2, ZMYND8, ZNF101, ZNF121, ZNF14, ZNF142, ZNF165, ZNF180, ZNF184, ZNF226, ZNF229, ZNF235, ZNF276, ZNF285, ZNF296, ZNF311, ZNF317, ZNF318, ZNF319, ZNF322, ZNF335, ZNF354A, ZNF391, ZNF408, ZNF414, ZNF426, ZNF512, ZNF512B, ZNF513, ZNF524, ZNF528, ZNF560, ZNF561, ZNF562, ZNF572, ZNF579, ZNF580, ZNF581, ZNF589, ZNF593, ZNF609, ZNF649, ZNF652, ZNF664, ZNF668, ZNF683, ZNF699, ZNF710, ZNF774, ZNF780A, ZNF784, ZNF79, ZNF831, ZNF846, ZNF865, ZNF93, ZPR1, ZSCAN12, ZSCAN16, ZSCAN23, ZSCAN26, ZSCAN29, ZSCAN31, ZSCAN9, ZSWIM1, ZSWIM3, ZW10, ZWILCH
